Paper: PMC9744720
Gene lists read by software from the paper's tables and supplementary files (Rummagene). Names were converted to human gene symbols, whatever the organism studied; row order is not kept.

Column: bsr-42-bsr20221395.nxml--Name
Caption: RNA was converted into cDNA and amplified with gene-specific primers for mRNAs (CCL11, TNF, CCL**2**)  Sequences of primers used for MeRIP-qRT-PCR analysis of m6A methylation levelsGAPDHMETTL3METTL14WTAPALKBH5FTOIL17RB
Genes (7): ALKBH5 FTO GAPDH IL17RB METTL14 METTL3 WTAP
